Gene lists read by software from the paper's tables and supplementary files (Rummagene). Names were converted to human gene symbols, whatever the organism studied; row order is not kept.

Genes (6): GAPDH NOX4 USP22 IL6 CYBB NPPB
Column: fphar-14-1164333.pdf-1-Gene; fphar-14-1164333.nxml--Gene
Caption: (NOX2) and NOX4. These data were normalized to GAPDH. Sango Biotech provided the primers. **Table 1**  The details of primers used in RT-qPCRUSP22ANFBNPCollagen ICollagen IIINOX2NOX4IL-1βIL-6GAPDH

Paper: PMC10261984
